Source: Rummagene, which extracts columns of genes from supplementary tables. Genes are given as human symbols even where the study used another organism, and not in the table's order.

Genes (35): FN1, MPL, GP1BA, CLIC1, PDPN, ADAMTS18, FGG, FLNA, FGB, FGA, IL6, SLC7A11, ITGB3, LYN, HBB, CSRP1, GATA1, TSPAN32, GNAS, JAK2, CTSG, MMRN1, HSPB1, ILK, SH2B3, PEAR1, METAP1, DMTN, IL6ST, ALOX12, C1QTNF1, MYL9, ABAT, MYL12A, COMP
Column: sj-xlsx-4-dhj-10.1177_20552076231203902.xlsx-Sheet3-Table_S2_Lasso_coefficient_of_platelet_adhesion-related_genes
Caption: sj-xlsx-4-dhj-10.1177_20552076231203902 - Supplemental material for Significance of platelet adhesion-related genes in colon cancer based on non-negative matrix factorization-based clustering algorithm  Click here for additional data file

Genes (35): ACTB, STXBP3, PRKCD, TYRO3, PLEK, P2RY12, PTPN6, F11R, CD9, WNT3A, ACTG1, SYK, RAP2B, ACTN1, CEACAM1, PIK3CB, VCL, PIK3CG, PPIA, PRKCQ, FERMT3, STXBP1, TLN1, BLK, BLOC1S4, GP6, EMILIN2, FIBP, MYH9, PRKG1, CELA2A, UBASH3B, PRKCA, SERPINE2, PDGFRA
Column: sj-xlsx-4-dhj-10.1177_20552076231203902.xlsx-Sheet3-Unnamed_2

Paper: PMC10521306
